Paper: PMC9831126
Gene lists read by software from the paper's tables and supplementary files (Rummagene). Names were converted to human gene symbols, whatever the organism studied; row order is not kept.

Column: jir-16-19.nxml--Gene_2
Caption: cytokines regulating immune checkpoint proteins (IL-2, IL-7, IL-12, IL-21, IL-15, IL-27, TGF-β, and IFN-γ) (**Table 1**)  Correlations of CLR Family Gene Expression and the Expression of Key Cytokines Regulating Immune Checkpoint Proteins in Hepatocellular CarcinomaIL2IL7IL12AIL15IL27TGFB1IFNG
Genes (7): IFNG IL12A IL15 IL2 IL27 IL7 TGFB1
